Paper: PMC6191134
Gene lists read by software from the paper's tables and supplementary files (Rummagene). Names were converted to human gene symbols, whatever the organism studied; row order is not kept.

Column: pone.0205602.s003.xlsx-Sheet1-Unnamed_10
Caption: Tumor and tumor-like stromal signatures.Genome-wide mRNA analysis derived from filtered datasets of S2–S5 Files comparing tumor and tumor-like gene expression profiles.(XLSX)  Click here for additional data file
Genes (646): AADAC, AASS, ABCA6, ABCA8, ABCA9, ABI3BP, ACACB, ACADL, ACKR1, ACKR3, ACO1, ACSL1, ACSM5, ACSS3, ACVR1C, ADAMDEC1, ADAMTS1, ADAMTS5, ADAMTS9, ADGRA2, ADGRD1, ADGRF5, ADH1B, ADH1C, ADIPOQ, ADIRF, ADM, ADRA2A, ADRB1, ADRB2, AGR2, AGTR1, AKAP12, AKAP19, AKR1C1, AKR1C3, ALDH1A1, ALDH1A2, ALDH2, ANGPT1, ANGPTL1, ANGPTL2, ANGPTL4, ANK2, ANKDD1A, ANKRD22, ANKRD29, ANLN, ANTXR2, ANXA1, ANXA9, AOC3, AOX1, APCDD1, APOBEC3B, APOD, APOLD1, AQP1, ARHGAP20, ASPA, ASPM, ASPNAT, ATAD2, ATF3, ATP1A2, AURKA, AURKB, AVPR1A, BAIAP2L1, BCAS4, BCHE, BHMT2, BIK, BIRC5, BMP2, BMPR1B, BOC, BRIP1, BTNL9, BUB1, BUB1B, C14orf180, C16orf89, C1QTNF7, C5orf46, C6, C7, CA3, CA4, CACHD1, CALB2, CAPN6, CASQ2, CAT, CAV1, CAV2, CAVIN2, CCBE1, CCDC178, CCDC3, CCDC50, CCDC69, CCDC80, CCDC85A, CCL28, CCN4, CCN5, CCNA2, CCNB1, CCNB2, CCNE2, CD209, CD300LG, CD36, CDC20, CDC20B, CDC45, CDC6, CDCA3, CDCA5, CDK1, CDKN1C, CDKN3, CDO1, CDT1, CEACAM6, CEBPA, CEBPD, CELSR1, CEMIP, CENPE, CENPF, CENPK, CENPU, CEP126, CEP55, CFB, CFD, CFH, CHEK1, CHL1, CHRDL1, CIDEA, CIDEC, CKS2, CLDN11, CLDN3, CLDN5, CLEC5A, CLIC5, CLIP4, CLMP, CLU, CMA1, CNKSR2, CNRIP1, COL10A1, COL11A1, COL14A1, COL6A6, COMP, CORO2B, COX7A1, COXFA4L3, CPED1, CPM, CREB5, CRYAB, CSN1S1, CSRNP1, CX3CL1, CXCL10, CXCL11, CXCL12, CXCL13, CXCL2, CXCL9, CYYR1, DCLK1, DCN, DDIAS, DDR2, DEFB132, DEPDC1, DEPDC1B, DEPP1, DGAT2, DLC1, DLGAP5, DLK1, DMD, DMRT2, DNAH14, DNASE1L3, DPT, DST, DTL, E2F7, E2F8, EBF1, EBF2, EBF3, ECM2, ECRG4, ECT2, EDNRB, EFEMP1, EGFLAM, EGFR, EGR1, EGR3, EMCN, EMP1, ENPP2, EPB41L2, EPB41L5, EPPK1, ERP27, ESRP1, EXO1, EZH2, FABP4, FAM13A, FAM13C, FAM149A, FAM162B, FANCI, FAXDC2, FBLN5, FBN2, FGF2, FGF7, FGFBP2, FGFR3, FHL1, FIGN, FKBP4, FMO2, FNDC1, FOLR2, FOS, FOSB, FOXA1, FOXM1, FOXP2, FSIP1, FXYD3, FZD4, G0S2, GALNT15, GALNT16, GALNT6, GDF10, GGTA1, GHR, GINS1, GINS2, GIPC2, GJB2, GLDN, GLYAT, GNAI1, GNAL, GNG11, GNG2, GPAM, GPC3, GPD1, GPIHBP1, GPLD1, GPR146, GPRASP1, GPX3, GREM1, GRHL2, GRK3, GSN, GTSE1, GYG2, H2BC5, H2BC9, H3C10, HBB, HCAR3, HELLS, HLF, HMGB3, HMMR, HOXA3, HOXA5, HSD11B1, HSD17B6, HSPB2, HSPB6, HSPB7, IBSP, ID1, ID4, IGF1, IGF2, IGFBP6, IGSF10, IL33, IL6, INAVA, INHBA, INMT, IQGAP3, ITGA7, ITGB1BP1, ITIH5, ITM2A, ITSN1, JAM2, KANK1, KANK3, KCNAB1, KCNB1, KCNIP2, KIF11, KIF14, KIF15, KIF18A, KIF18B, KIF20A, KIF23, KIF26B, KIF2C, KIF4A, KISS1R, KIT, KL, KLB, KLF15, KLF4, KLHL29, KLHL31, KMO, KNL1, KRT14, KRT8, LAMA2, LAMA4, LAMP5, LARP6, LDB2, LEF1, LEP, LEPR, LGALS12, LHFPL6, LIFR, LIPE, LMNB1, LMO3, LMOD1, LPL, LRRC15, LRRN3, LRRN4CL, LVRN, LYVE1, MAB21L1, MAD2L1, MAMDC2, MAOA, MATN3, MB, MCAM, MCM10, MCM4, MEDAG, MELK, MEOX1, MEOX2, MEST, METRN, MFAP4, MGLL, MICAL2, MICU3, MKI67, MMD, MME, MMP1, MMP10, MMP11, MMP12, MMP13, MMP28, MMP3, MMP9, MMRN1, MMRN2, MND1, MRAP, MRAS, MRC1, MT1M, MTFR2, MTURN, MUC1, MYBL1, MYH11, MYO5B, MYOC, NAALAD2, NAMPT, NAT1, NCALD, NCAPG, NDC80, NDRG2, NEK2, NFIB, NIPSNAP3B, NMNAT2, NMU, NOVA1, NPNT, NPR1, NPR3, NPY1R, NPY5R, NR4A1, NR4A3, NRN1, NTRK2, NUF2, NUP210, NUSAP1, OGN, OIP5, OLFM4, OLR1, OSR1, OXTR, PAFAH1B3, PALMD, PAMR1, PARD6B, PBK, PCDH18, PCDH9, PCK1, PCLAF, PCOLCE2, PCSK5, PDE11A, PDE2A, PDE3B, PDE8B, PDGFD, PDK4, PDLIM3, PDZD2, PEAR1, PELI1, PENK, PFKFB1, PGM5, PID1, PIGR, PITX1, PKD1L2, PKDCC, PKIB, PLA2G2A, PLA2G4A, PLAAT5, PLAC9, PLAGL1, PLEKHH2, PLIN1, PLIN4, PLP1, PLPP1, PLPP3, PLPP4, PLSCR4, PLXNA4, PMAIP1, POLE2, POSTN, PPARG, PPP1R14A, PPP1R1A, PPP2R1B, PPP2R2C, PRC1, PRELP, PREX2, PRKAR2B, PRLR, PROS1, PRR11, PRR15, PRR15L, PTGER3, PTGIS, PTGS2, PTK6, PTN, PTPRB, PTTG1, PTX3, RAB25, RACGAP1, RAD51, RAD51AP1, RAD54B, RASD1, RASEF, RASIP1, RBMS3, RBP4, RBP7, REPS2, RERGL, RGCC, RGS1, RHOJ, RMI2, RNASE1, RNASEH2A, RNF150, ROPN1B, RRM2, RSPO3, RUNX1T1, S100A10, S100A14, S100B, S100P, SACK1D, SACK1H, SCARA5, SCGB3A1, SCN3A, SCN4B, SCN7A, SDC1, SDR16C5, SELE, SELENOI, SEMA3G, SFRP1, SGCG, SH3D19, SHCBP1, SHE, SLC16A3, SLC16A6, SLC16A7, SLC19A3, SLC35G2, SLC44A4, SLC4A4, SLC6A14, SLC7A10, SLIT3, SLITRK6, SNX1, SOBP, SOCS2, SOCS3, SORBS1, SORD, SOX17, SOX5, SOX7, SPAG5, SPC25, SPIDR, SPP1, SPRY1, SPRY2, SPTBN1, SPX, SQLE, SRD5A1, SRPX, SSX2IP, ST6GAL2, ST6GALNAC5, STARD10, STEAP4, STIL, STXBP1, STXBP6, SULF1, SVEP1, SYNE3, SYNM, SYNPO2, TAC1, TDO2, TESMIN, TF, TFPI, TGFBR2, TGFBR3, THBD, THRSP, TIMP4, TINCR, TK1, TLCD1, TLCD2, TMEM100, TMEM132C, TMEM37, TMEM97, TNMD, TNNT1, TNS1, TOP2A, TOX3, TPD52, TPX2, TRARG1, TRDN, TRIM59, TRIP13, TSHZ2, TSLP, TSPAN7, TTC39A, TTK, TWIST1, TWIST2, TYMS, UBE2C, UBE2T, UHRF1, VAV3, VGLL3, VIM, VIT, VWF, WASF3, WIF1, ZBTB16, ZCCHC24, ZFP36, ZWINT
